Gene lists read by software from the paper's tables and supplementary files (Rummagene). Names were converted to human gene symbols, whatever the organism studied; row order is not kept.

Genes (6): AKT1, DRD2, HTR1A, IL6, MAOA, SLC6A4
Column: fphar-15-1475432.nxml-TABLE_3-Receptor_proteins

Paper: PMC11589825
